Paper: PMC9729602
Source: Rummagene, which extracts columns of genes from supplementary tables. Genes are given as human symbols even where the study used another organism, and not in the table's order.

Column: 41598_2022_Article_25543.nxml--Antigen
Caption: Viability Dye eFluor506 (Thermo Fisher) while in PBS and then resuspended in rat anti-mouse CD**1**  Flow cytometry antibodiesCD3eCD19IgDCD11cT-betIFNγTNFIL-17ACD45CD4CD8CD11bLy6GCD335NK1.1F4/80CD62LCD44PD1CXCR5FoxP3CD138CD95IgMTCR Vβ4
Genes (13): CD19 CD4 CD44 CD8A CXCR5 FAS IL17A NCR1 PTPRC SDC1 SELL TBX21 TNF
